Paper: PMC8099832
Gene lists read by software from the paper's tables and supplementary files (Rummagene). Names were converted to human gene symbols, whatever the organism studied; row order is not kept.

Column: 439_2020_2249_MOESM6_ESM.xlsx-Sheet1-Supplementary_Table_S6_Genes_with_a_significant_burden_of_common_variants
Caption: Supplementary file6 (XLSX 69 KB)
Genes (224): HDAC10 TUBGCP6 SAFB2 ADAMTSL4 DGUOK MRPS21 CNOT4 SIRPA MCL1 PANX2 INPP5K ZNF469 SELENOO TINCR ZPBP2 ANKLE1 EVPLL CBX5 STIM1 VPS9D1 LLGL1 HNRNPA1 KIAA2013 DDA1 CREB5 RIC8A SLC68A1 CCHCR1 MYO15A THADA CRK NFKBIL1 NCR3 SH2B3 TWNK MUC22 PSORS1C1 HSD11B1L PDZD7 CDC37L1 ENSA IP6K3 TTLL1 APEX1 PLXNB2 RPL36 BIK RCL1 HLA-B PPIA CHMP1A BAK1 SMG6 PRR22 MIEF2 MED24 MICOS13 PNP TNF LZTS2 USHBP1 ALDH8A1 MGME1 PLVAP OVOL2 SLC6A18 SIRPB1 MUCL3 MYO1C IFITM2 RPRD2 ARL3 MICA PGAP2 MAPK12 ECM1 ZFPM1 CLPTM1 TOP3A DENND10 PHETA1 MTHFD2L ACTR1A DPEP1 PPP1R12C AK3 HLA-E LTB NFE2 ALKBH5 SIRPG UQCC2 MEF2C ATAT1 TTC21A PSMD3 CD226 NLRP6 UBE2D1 MYB GSDMA SIRT3 CCDC71L JMJD1C CDKN2A HBS1L MAPK11 MUC21 GNL1 LEMD2 RAPGEFL1 GTPBP3 PRRC2A PHF1 CSF3 ZNF366 SLC22A5 FAM180A RRM1 GORASP1 SLF2 NLRP2 ANO8 RHOG FLII APOC1 RDH13 MFN2 STMP1 RARA SEMA4G MRPL34 MOV10L1 APOC4 MRPL43 ZBTB9 SIRPD FANCA ADM2 EPS8L1 NRBF2 ZNF276 NUP205 C6orf15 TOMM40 GP6 SNX5 SYNGAP1 SFXN3 NR1D1 SCN11A MRPS18B PLOD1 KIFC1 FAM133B SLC13A4 USP30 AIF1 CASC3 CATSPERD OSGEP HIC1 IRF1 APOE SWAP70 APOC2 MIIP IKZF3 XIRP1 REEP3 TSPO SUFU TERT THRA LRRC3C LONP1 WDR48 COPZ1 CDK6 MYO9B ITPR3 DENND6B LST1 USE1 PIP4P1 TRIM8 PRPF3 MSL1 GSDMB LTA CXCL2 MIOX MCAT TTLL12 SPATA2L PSORS1C2 SAFB BABAM1 PSMD13 OCEL1 DOK6 SVOP SPATA33 CDSN RNASE10 IFITM5 TRABD CUTA TFAM DUS3L ACTG2 TARS2 ABHD8 PGGHG DLK1 ORMDL3 CSRNP1 SHMT1 MLN CDK10 NR2F6 SMCR8 KLHL33 CLPTM1L

Column: 439_2020_2249_MOESM5_ESM.xlsx-Sheet1-Unnamed_13
Caption: Supplementary file5 (XLSX 19 KB)
Genes (47): SAFB2 ANKLE1 CFAP251 MFN2 MTHFD2L PNP TRABD USP30 MEF2C ZMIZ2 SIRPB1 ITPR3 HBS1L GP6 NLRP6 USP7 CDK10 APOE THRA TERT GSDMA PRDM16 TFAM UBE2D1 CD226 CRK CREB5 PCGF3 NR1D1 SUFU MDFIC CXCL6 TINCR CATSPERD SNX5 PHETA1 JMJD1C STMP1 CDK6 RCL1 ALKBH5 BAK1 STIM1 TTC21A ABHD8 DLK1 BIK
